Source: Rummagene, which extracts columns of genes from supplementary tables. Genes are given as human symbols even where the study used another organism, and not in the table's order.

Genes (8): ACTB, CCL2, CD14, IL10, IL6, TBP, TNF, TOP2B
Column: ijbsv09p0550s1.pdf-5-Target
Caption: reports in the pig 7, SAT and VAT showed obvious variations in adipocyte phenotype (**Supplementary Material**)  Table S1-S3 and Fig.S1-S3  Click here for additional data file

Paper: PMC3683940
